Paper: PMC8813281
Source: Rummagene, which extracts columns of genes from supplementary tables. Genes are given as human symbols even where the study used another organism, and not in the table's order.

Column: 1927260.f1.docx-2-Gene
Caption: Supplementary Figure 1: a flow chart of the experimental design in vivo and in vitro. Supplementary Table 1: primer sequences for RT-qPCR. Supplementary Table 2: detailed information of the antibodies used for Western blot analysis. Supplementary Table 3: core degree of each gene in the PPI network  Click here for additional data file
Genes (5): RAC2 MYC ICAM1 SELL CD44

Column: 1927260.f1.docx-2-Gene_1
Genes (5): TIMP1 EGR1 JAK2 TNFRSF1A PLEK
